Paper: PMC11882425
Source: Rummagene, which extracts columns of genes from supplementary tables. Genes are given as human symbols even where the study used another organism, and not in the table's order.

Column: fonc-15-1522249.nxml-Table_1-Unnamed_0
Genes (10): MCM4, MCM7, CDC25A, MCM6, GAPDH, MCM5, CDC25C, CDC20, CDC7, CDC6
